Paper: PMC3874683
Gene lists read by software from the paper's tables and supplementary files (Rummagene). Names were converted to human gene symbols, whatever the organism studied; row order is not kept.

Column: 1556-276X-8-500.nxml--Case_number
Caption: A total of **1**  Machining conditions for the 13 simulation cases of nano-scale machiningC1C2C3C4C5C6C7C8C9C10C11C12C13
Genes (9): C12orf57, C2, C3, C4A, C5, C6, C7, C9, SUPT20H
